Source: Rummagene, which extracts columns of genes from supplementary tables. Genes are given as human symbols even where the study used another organism, and not in the table's order.

Genes (38): PHLDA1 GAPVD1 NCOR1 DOCK10 ANKHD1 SLC38A1 GLCE MBP B4GALT6 RAPH1 KLC1 CKAP5 RABGAP1 CDC14B MFSD6 THOC2 HIPK2 MACF1 LPIN1 ARID2 CNOT1 SPIRE1 RDH10 SH2D4A LPIN2 ZC3H11A THSD4 FDFT1 EHBP1 ROR1 CACNG6 MARF1 TTC3 KIDINS220 BBX EFNA5 PLAUR BTBD7
Column: 2093-6966-v16-n03-030.pdf-7-TFPI

Paper: PMC4331971
